Paper: PMC4748554
Gene lists read by software from the paper's tables and supplementary files (Rummagene). Names were converted to human gene symbols, whatever the organism studied; row order is not kept.

Column: 12974_2016_Article_498.nxml--Gene
Caption: MA, USA. The primer sequences of the genes of interest are listed in Table **1**  RT-PCR primer sequences used in this studyCCL2CCL5CXCL1CXCL5CXCL10CX3CL1TNF-αβ-actinGAPDH
Genes (7): CXCL5 CX3CL1 CCL2 CXCL10 CCL5 CXCL1 GAPDH
